Source: Rummagene, which extracts columns of genes from supplementary tables. Genes are given as human symbols even where the study used another organism, and not in the table's order.

Genes (7): BST2, CSPG4, MCAM, NGFR, NT5E, TNFAIP6, VCAM1
Column: 13045_2025_Article_1746.nxml-Table_1-Surface_Marker

Paper: PMC12557984
